Paper: PMC8418735
Source: Rummagene, which extracts columns of genes from supplementary tables. Genes are given as human symbols even where the study used another organism, and not in the table's order.

Column: 12903_2021_Article_1788.nxml--Genes
Caption: (Vazyme Biotech Co., Ltd) according to the manufacturer’s protocol. Quantitative RT-PCR was performed using **1**  Primers used for real-time PCRGAPDHBAFFRANKLOPGiNOSArg1TNF-αIL-10
Genes (5): TNFSF11, GAPDH, TNFRSF11B, IL10, TNFSF13B
